Paper: PMC11065893
Gene lists read by software from the paper's tables and supplementary files (Rummagene). Names were converted to human gene symbols, whatever the organism studied; row order is not kept.

Column: 41467_2024_Article_47650.nxml-Table_4-Gene; 41467_2024_47650_MOESM1_ESM.pdf-10-Unnamed_0
Genes (23): ABHD8, ATG10, CASP8, CPNE1, FLACC1, GSTM1, GTF2IRD2, HLA-F, KLHDC7A, LRRC25, LRRC37A2, MAN2C1, MLEC, NAGLU, NCF1, PEX14, PLEKHM1, RCCD1, RPS23, SEMA4A, SGCE, STXBP4, THBS3

Column: 41467_2024_47650_MOESM1_ESM.pdf-6-Gene; 41467_2024_47650_MOESM2_ESM.pdf-3-Gene
Genes (5): BRD9, EN1, MRPL34, NUP210L, TET2

Column: 41467_2024_47650_MOESM1_ESM.pdf-8-SRGAP2C
Genes (28): ABHD8, BCL2L11, CPNE1, CYBRD1, FKBP8, GSTM1, GTF2I, GTF2IRD2, HLA-F, KLHDC7A, LRRC37A2, MAN2A2, NAGLU, NCF1, NSUN2, NSUN4, PEX14, PIDD1, PLEKHM1, PSMD6, RIT1, RNF123, SART1, SEMA4A, SGCE, SMC2, SSBP4, THBS3

Column: 41467_2024_47650_MOESM1_ESM.pdf-9-MLEC
Genes (8): ATG10, CASP8, FLACC1, LRRC25, MAN2C1, RCCD1, RPS23, STXBP4
